Gene lists read by software from the paper's tables and supplementary files (Rummagene). Names were converted to human gene symbols, whatever the organism studied; row order is not kept.

Genes (6): CBX1 CBX2 CBX3 CBX4 CBX5 CBX8
Column: Table_1.DOCX-0-Supplemental_table_1_The_mRNA_levels_of_CBXs_in_different_types_of_CRC_tissues_and_normal_tissues_at_transcriptome_level
Caption: results from the TCGA dataset showed a fold change of 4.839 (p = 1.00E-14) (**Supplementary Table 1**)  Click here for additional data file

Paper: PMC7498700
